Paper: PMC7092187
Gene lists read by software from the paper's tables and supplementary files (Rummagene). Names were converted to human gene symbols, whatever the organism studied; row order is not kept.

Column: Table_5.XLSX-mutations-Hugo_Symbol
Caption: lend insight into tumor cell extrinsic mechanisms for recurrent hot spot mutations in cancer (**Table S5**)  Immunoedited variants from TCGA. List of variants most underrepresented when measured with population of patients harboring HLA alleles predicted to bind neoantigens derived from variant (p ≤ 0.05). Frequency of mutation is number of occurrences of mutation in Table S4. Percent of population with binders is the probability of a TCGA subject harboring an HLA allele capable of binding a neoepitope derived from the particular variant. Observed mutation is frequency calculated from the number of patients with at least one HLA allele from the set of those capable of binding the variant  Click here for additional data file
Genes (7): EGFR AKT1 IDH1 SMAD4 TP53 KRAS PTEN

Column: Table_4.XLSX-TCGA_HLAs_and_mutations-Hugo_Symbol
Caption: immunogenicity map to determine neoantigen binding across all TCGA driver mutations as defined above (**Table S4**)  TCGA mutations and patient HLA types. List of variants used to analyze immunoediting across patients, variants, and histologies. Table populated with all mutations in driver genes from the TCGA with matched HLA typing inferred from PHLAT  Click here for additional data file
Genes (122): RET PHF6 DNMT3A GNA11 PAX5 KLF4 MEN1 CDKN2A WT1 CREBBP PPP2R1A IDH2 FUBP1 SOCS1 PTEN MLH1 SMARCA4 ARID1A HNF1A CASP8 MSH6 GNAQ JAK3 NOTCH1 PTCH1 RB1 TNFAIP3 CIC BCOR SPOP BRAF STAG2 APC NF2 H3-3A EZH2 HRAS BRCA2 CYLD CRLF2 NPM1 TP53 PIK3R1 JAK2 GATA1 SRSF2 STK11 PIK3CA SOX9 MAP2K1 NRAS CEBPA B2M ABL1 NOTCH2 MET ACVR1B SMAD4 ALK NCOR1 SMO CDH1 MPL KDM6A RUNX1 SETBP1 CBL PDGFRA MYD88 ARID2 U2AF1 FLT3 MED12 SMAD2 ASXL1 KDM5C EGFR NFE2L2 BCL2 PBRM1 TSHR FOXL2 ATM PTPN11 GATA3 IDH1 RNF43 AR MSH2 CARD11 ARID1B H3C2 FGFR2 SETD2 TET2 SF3B1 DNMT1 KIT CDC73 FGFR3 ERBB2 VHL TRAF7 EP300 NF1 ATRX CTNNB1 AKT1 GNAS BAP1 JAK1 BRCA1 PRDM1 FBXW7 AXIN1 DAXX KRAS MAP3K1 CSF1R TSC1 GATA2 SMARCB1

Column: Table_2.XLSX-Immunogenicity_map-gene; Table_1.XLSX-Sheet1-Gene_Symbol
Caption: an immune response resulting in their immunoediting and elimination during early tumorigenesis (Figure 1, **Table S2**)  Immunogenicity map of TCGA. Map of all characterized variants derived from 125 cancer driver genes (Table S1) and their binding score across each of 84 characterized HLA alleles. Binding score reported as the strongest rank score from the aggregated pool of all peptides resulting from each variant to particular HLA allele, with lower scores representing higher binding affinity relative to binders of each HLA allele  Click here for additional data file
Genes (124): CARD11 VHL PIK3CA MEN1 AR SMAD4 TNFAIP3 MAP2K1 BRCA2 PAX5 ARID1A PTCH1 GATA3 NOTCH1 SETBP1 GATA2 SRSF2 STK11 BCL2 ARID2 JAK3 RET GATA1 MYD88 BCOR GNA11 SMAD2 PHF6 SOX9 TSC1 PRDM1 FBXW7 JAK2 H3C2 ALK EP300 MET TRAF7 BAP1 FOXL2 MSH6 CREBBP ERBB2 RNF43 NCOR1 NRAS CEBPA RB1 NOTCH2 PTPN11 H3-3A U2AF1 ACVR1B ABL1 PTEN KLF4 KIT ASXL1 ATRX PPP2R1A CYLD JAK1 SMO AMER1 NF2 AKT1 CIC PBRM1 CTNNB1 PDGFRA CDH1 TP53 MLH1 B2M TSHR SETD2 FLT3 CRLF2 TET2 CASP8 IDH1 FGFR3 GNAQ AXIN1 SF3B1 SOCS1 SMARCB1 DNMT3A MSH2 HNF1A EGFR RUNX1 WT1 BRCA1 NFE2L2 ATM CBL HRAS KMT2C FUBP1 DAXX SPOP SMARCA4 CSF1R CDKN2A MPL ARID1B PIK3R1 BRAF EZH2 APC FGFR2 KDM6A DNMT1 NF1 KDM5C CDC73 KRAS IDH2 NPM1 MED12 MAP3K1 STAG2 GNAS
